Gene lists read by software from the paper's tables and supplementary files (Rummagene). Names were converted to human gene symbols, whatever the organism studied; row order is not kept.

Genes (13): ACADM, ATP5F1A, ATP5F1C, CBLL1, HINT1, ILK, MYC, POLR1B, PRPF3, RRN3, SERPINI1, SPSB1, TMEM33
Column: 44319_2023_17_MOESM1_ESM.pdf-1-WDR12

Genes (317): ACADM, ACSM5, ACTR1A, ADARB1, AK2, ALAD, ALDH2, ALKBH7, ANKFN1, ANLN, AP3B1, ARL6IP6, ATP2A1, ATP5F1A, ATP5F1C, ATP5MK, ATP5PD, ATP6AP1, ATP6V0D1, ATP6V1B2, ATPAF1, BAG6, BCKDHB, BCL11B, BNIP3, BORA, BTBD18, C1orf50, CALR, CAMSAP2, CAPN15, CARS2, CASP10, CBLL1, CCDC47, CDC25A, CDT1, CEP295, CES4A, CFL2, CHIT1, CHRFAM7A, CIZ1, CKS1B, CMTR1, COG1, COX10, COX6A1, COX6B1, COX8A, COXFA4, CPB1, CPVL, CSRP3, CTRB2, CTSB, CTSD, CYC1, CYP2W1, DAP, DCAKD, DDO, DDX47, DDX54, DDX6, DKC1, DMAP1, DNAJC17, DNAJC8, DPH2, DUSP10, EEF1A2, EIF1, EIF1AD, EIF2B2, EIF3B, EIF3CL, EIF3K, EMC4, EMC8, EN1, ENDOU, EPB41L1, ERLEC1, ERO1B, ETF1, ETHE1, EVL, FAF1, FAM32A, FAM43A, FAT4, FIS1, FKBP8, FOXN3, FSCB, FUNDC1, GALNT5, GET1, GFPT2, GLB1L, GLRX5, GLUL, GMNN, GNB1, GNG7, GNL3L, GOLGA4, GPR84, GPT, GRAMD1B, GSTT2, GTF2E1, GTPBP4, GUSB, HACL1, HDLBP, HEATR1, HECTD1, HERC2, HINT1, HM13, HNRNPK, HSD17B12, HSF1, HSPA8, HSPA9, ILK, JKAMP, KARS1, KCTD10, KCTD5, KIN, KIRREL1, KLF10, KLHL3, KPNA2, KPNA6, LAMP1, LDAH, LETMD1, LIN37, LIN7B, LRPPRC, LSM12, LTAP1, MAD2L1BP, MBD6, MDH2, MED15, MESD, MFN2, MFSD6, MOB3B, MRPL12, MRPL35, MRPL37, MRPS12, MRPS14, MRPS18A, MSANTD1, MSRB3, MYL6, MYO1C, NAA38, NACA2, NACC1, NDEL1, NDUFA10, NDUFA6, NDUFB7, NDUFC2, NEURL1B, NOLC1, NOP58, NOVA1, NPM3, NRCAM, NSA2, NSFL1C, NUAK1, NUP37, PAN2, PBRM1, PC, PDCD4, PDCD5, PDHB, PFDN5, PISD, PLEKHF2, PMPCA, PMPCB, POLDIP3, POLR2F, PPP1R7, PRCC, PRDX3, PRG2, PRIM2, PRMT1, PRPF19, PRPF3, PRPF38B, PRSS38, PSMA1, PSMA3, PSMA8, PSMB4, PSMB7, PSMF1, PTGES3, PTPN21, PTPN9, QKI, QPCT, RAB14, RAB5B, RARS1, RBBP4, RBM22, REEP2, RELB, REXO4, RFC5, RIDA, RNASEH1, RPE, RPL14, RPL22, RPL9, RPS11, RPS13, RPS20, RPS27A, RPS29, RRM2, RTN4, SACM1L, SAFB, SAMD10, SBDS, SCPEP1, SEC61A2, SEC61B, SERPINI1, SF3B5, SGTB, SLC25A10, SLC25A19, SLC25A4, SLC29A2, SLC36A2, SLC37A2, SLC39A13, SLC3A1, SMAD3, SMS, SND1, SNU13, SOX21, SPARC, SPEG, SPSB4, SRSF2, SSBP3, ST20-MTHFS, STIP1, STK16, STOML2, STX1A, SULT1C4, TAF12, TAF6, TBL3, TBX22, TCF21, TECR, THOP1, TIMCC, TIMELESS, TIMM17B, TMEM167A, TMEM33, TMEM38A, TMEM65, TMEM68, TNNT2, TOMM22, TPD52L2, TPM1, TPX2, TRIM3, TSC22D1, TSFM, TSKU, TXNDC9, UBE2L3, UBR7, UGT2A3, VAV1, VCL, VGLL4, VMA22, WDR1, WDR12, WDR36, XAB2, YAF2, YME1L1, ZBTB17, ZMYM4, ZNF142, ZNF704, ZNF821, ZNHIT2, ZSCAN32
Column: 44319_2023_17_MOESM3_ESM.xlsx-Human_orthologs-Human_ortholog_best_match

Genes (84): AK2, ATP6V1B2, BORA, CARS2, CBLL1, CDT1, COX10, CYC1, DDX47, DDX54, DDX6, DKC1, DMAP1, DNAJC8, DPH2, EIF1, EIF2B2, EIF3B, EIF3K, ETF1, GLRX5, GNL3L, GTF2E1, GTPBP4, HEATR1, HNRNPK, HSD17B12, HSPA8, HSPA9, ILK, KARS1, KIN, LRPPRC, LSM12, MAD2L1BP, MFN2, MRPL12, MRPL35, MRPL37, MRPS14, NAA38, NDUFA6, NDUFB7, NDUFC2, NOP58, PDCD5, PMPCA, PMPCB, POLR2F, PRMT1, PRPF19, PRPF3, PRPF38B, PSMA1, PSMA3, PSMB4, PSMB7, RARS1, RBBP4, RFC5, RNASEH1, RPE, RPL9, RPS11, RPS13, RPS27A, RPS29, RRM2, SACM1L, SBDS, SF3B5, SLC25A10, SRSF2, TAF12, TAF6, TBL3, TIMELESS, TOMM22, TSFM, VMA22, WDR1, WDR12, XAB2, ZNHIT2
Column: 44319_2023_17_MOESM4_ESM.xlsx-GSEA_Leading_edge_subset-GSEA_leading-edge_subset_genes_with_corresponding_BF_values_genes_from_MacLeod_et_al_2019_genome-wide_CRISPR-Cas9_screen

Genes (15): ATP5F1A, ATP5F1C, ATP5PD, ATP6AP1, ATP6V0D1, ATP6V1B2, COX10, COX6A1, COX6B1, COXFA4, CYC1, NDUFA10, NDUFA6, NDUFB7, NDUFC2
Column: 44319_2023_17_MOESM5_ESM.xlsx-Human-Oxidative_phosphorylation

Genes (13): ATP5F1A, ATP5F1C, ATP5PD, COX6A1, COX6B1, COXFA4, CYC1, NDUFA10, NDUFA6, NDUFB7, NDUFC2, SLC25A4, UBE2L3
Column: 44319_2023_17_MOESM5_ESM.xlsx-Human-Parkinson_s_disease

Genes (36): ACADM, AK2, ALAD, ALDH2, ATP5F1A, ATP5F1C, ATP5PD, ATP6AP1, ATP6V0D1, ATP6V1B2, BCKDHB, COX10, COX6A1, COX6B1, COXFA4, CYC1, DDO, ETHE1, GFPT2, GLUL, GPT, GUSB, HSD17B12, MDH2, NDUFA10, NDUFA6, NDUFB7, NDUFC2, PDHB, PTGES3, RPE, RRM2, SACM1L, ST20-MTHFS, TECR, UGT2A3
Column: 44319_2023_17_MOESM5_ESM.xlsx-Human-Metabolic_pathways

Genes (13): MRPL12, MRPL35, MRPS12, MRPS14, MRPS18A, RPL14, RPL22, RPL9, RPS11, RPS13, RPS20, RPS27A, RPS29
Column: 44319_2023_17_MOESM5_ESM.xlsx-Human-Ribosome

Genes (13): ATP2A1, ATP5F1A, ATP5F1C, ATP5PD, COX6A1, COX6B1, COXFA4, CYC1, NDUFA10, NDUFA6, NDUFB7, NDUFC2, RTN4
Column: 44319_2023_17_MOESM5_ESM.xlsx-Human-Alzheimer_disease

Genes (13): ATP5F1A, ATP5F1C, ATP5PD, COX6A1, COX6B1, COXFA4, CYC1, NDUFA10, NDUFA6, NDUFB7, NDUFC2, POLR2F, SLC25A4
Column: 44319_2023_17_MOESM5_ESM.xlsx-Human-Huntington_disease

Genes (10): HNRNPK, HSPA8, PRPF19, PRPF3, PRPF38B, RBM22, SF3B5, SNU13, SRSF2, XAB2
Column: 44319_2023_17_MOESM5_ESM.xlsx-Human-Spliceosome

Genes (9): DKC1, GNL3L, GTPBP4, HEATR1, NOP58, SBDS, SNU13, TBL3, WDR36
Column: 44319_2023_17_MOESM5_ESM.xlsx-Human-Ribosome_biogenesis_in_eukaryotes

Genes (12): ATP5F1A, ATP5F1C, ATP5PD, COX10, COX6A1, COX6B1, COXFA4, CYC1, NDUFA10, NDUFA6, NDUFB7, NDUFC2
Column: 44319_2023_17_MOESM5_ESM.xlsx-Human-Thermogenesis

Genes (6): PSMA1, PSMA3, PSMA8, PSMB4, PSMB7, PSMF1
Column: 44319_2023_17_MOESM5_ESM.xlsx-Human-Proteasome

Genes (8): COX6A1, COX6B1, COXFA4, CYC1, NDUFA10, NDUFA6, NDUFB7, NDUFC2
Column: 44319_2023_17_MOESM5_ESM.xlsx-Human-Non-alcoholic_fatty_liver_disease_NAFLD

Genes (8): ATP6AP1, ATP6V0D1, ATP6V1B2, CALR, LAMP1, RAB5B, SEC61A2, SEC61B
Column: 44319_2023_17_MOESM5_ESM.xlsx-Human-Phagosome

Genes (7): AP3B1, ATP6AP1, ATP6V0D1, CTSB, CTSD, GUSB, LAMP1
Column: 44319_2023_17_MOESM5_ESM.xlsx-Human-Lysosome

Genes (6): ATP2A1, COX6A1, COX6B1, CYC1, TNNT2, TPM1
Column: 44319_2023_17_MOESM5_ESM.xlsx-Human-Cardiac_muscle_contraction

Genes (7): COXFA4, GNB1, GNG7, NDUFA10, NDUFA6, NDUFB7, NDUFC2
Column: 44319_2023_17_MOESM5_ESM.xlsx-Human-Retrograde_endocannabinoid_signaling

Genes (7): CALR, ERLEC1, ERO1B, HSPA8, NSFL1C, SEC61A2, SEC61B
Column: 44319_2023_17_MOESM5_ESM.xlsx-Human-Protein_processing_in_endoplasmic_reticulum

Genes (7): ATP6AP1, ATP6V0D1, CASP10, CTSD, HSPA9, LAMP1, RAB5B
Column: 44319_2023_17_MOESM5_ESM.xlsx-Human-Tuberculosis

Genes (6): EEF1A2, EIF1, EIF2B2, EIF3B, EIF3CL, NUP37
Column: 44319_2023_17_MOESM5_ESM.xlsx-Human-RNA_transport

Paper: PMC10897169
